Source: Rummagene, which extracts columns of genes from supplementary tables. Genes are given as human symbols even where the study used another organism, and not in the table's order.

Genes (7): GSTP1, UGT1A7, GSTA5, NAT2, UGT1A1, GSTZ1, UGT2B7
Column: ndt-12-843.nxml--Gene
Caption: wide frequency range from 5% to 49% in this Thai population, as shown in **Table 2**  Minor allele frequencies of common functional polymorphisms in major human Phase II drug-metabolizing enzyme genes in Thai children and adolescents with autism spectrum disorder (sample size =119)UGT1A1UGT1A7UGT2B7GSTA5GSTP1GSTZ1NAT2

Paper: PMC4835132
